Gene lists read by software from the paper's tables and supplementary files (Rummagene). Names were converted to human gene symbols, whatever the organism studied; row order is not kept.

Genes (6): HIF1A, GAPDH, JAK1, CUL2, RET, STAT1
Column: BMRI2014-978984.pdf-2-mRNAs_lncRNAs

Paper: PMC3929369
